Source: Rummagene, which extracts columns of genes from supplementary tables. Genes are given as human symbols even where the study used another organism, and not in the table's order.

Genes (6): TOB1, KLF4, PRDM1, MYC, FOS, SGK1
Column: elife-52707.nxml--T_0
Caption: treatments are well-known immediate early genes (Sas-Chen et al., 2012; Tullai et al., 2007; **Table 1**)  Selection of adjusted p-value cutoff for differentially expressed genes.The six most differentially expressed genes with respect to DMSO in each treatment at time 0 are shown in ascending order of their Voom score (log10(FDR)). Immediate Early Genes are marked in red. Differentially expressed genes according to the 1.0×10−18 cutoff for FDR corrected p-value are marked in boldEGR1IER2JUNC17OZFP36PDCD7

Genes (6): FOS, MSN, NCAN, ETS1, VIM, BCAN
Column: elife-52707.nxml--M_0

Genes (6): ZHX2, JUN, SCAF4, ZNF592, ATXN2, ASPNAT
Column: elife-52707.nxml--MW_0

Genes (5): JUN, IER2, EGR1, JUNB, PDCD7
Column: elife-52707.nxml--Unnamed_6

Genes (6): IER2, JUN, PDCD7, JUNB, EGR1, ZFP36
Column: elife-52707.nxml--Unnamed_8

Genes (5): EGR1, ZFP36, IER2, JUN, PDCD7
Column: elife-52707.nxml--Unnamed_10

Paper: PMC7546737
